Paper: PMC6319172
Source: Rummagene, which extracts columns of genes from supplementary tables. Genes are given as human symbols even where the study used another organism, and not in the table's order.

Column: bhy291.nxml--Gene
Caption: expression of ATP2A2 in hippocampi and prefrontal cortex of SCZ patients (Earls et al. 20**1**)  Expression of ion-channel or Ca2+ transporter-encoding genesFPKM(A)ATP2A2ATP2A3ATP2B1CACNA2D2CACNA2D3CACNA2D4CACNB3(B)CACNA1CCACNA1DCACNB2CACNA1IATP2B2SCN1AHCN1KCNB1
Genes (15): ATP2A2, KCNB1, CACNA2D3, HCN1, CACNA1I, CACNA2D2, SCN1A, CACNA1D, ATP2A3, ATP2B2, CACNB2, CACNA1C, CACNB3, ATP2B1, CACNA2D4
